Paper: PMC6969411 (part 1 of 2)
Source: Rummagene, which extracts columns of genes from supplementary tables. Genes are given as human symbols even where the study used another organism, and not in the table's order.

Column: 12860_2020_246_MOESM1_ESM.xlsx-A_-_BRB_list_of_DEGs-Unnamed_4
Caption: the sorted UTCs and TGCs were virtually pure and appeared to be morphologically sound [**1**]  Additional file 1: Table S1-A. List of differentially expressed genes (DEGs) between UTCs and TGCs obtained by analyzing microarray data with the BRB Array Tools. Table S1-B. Correlation between the microarray and quantitative reverse transcription PCR measurements. Table S1-C. List of DAVID IDs generated from the BRB list of DEGs (Table S1-A) using the DAVID Gene List Manager. Table S1-D. KEGG pathways that are involved in the differentiation of UTCs into TGCs and associated DEGs. Table S1-E. Annotation clusters of GO terms related to UTC differentiation into TGCs and associated DEGs (enrichment score > 2). Table S1-F. Sequences of primers used for PCR and quantitative reverse transcription PCR
Genes (2389): AAK1 ABCA1 ABCA3 ABCA4 ABCA7 ABCA9 ABCB1 ABCC1 ABCC2 ABCC6 ABCD3 ABCG2 ABHD1 ABHD16A ABHD17C ABHD2 ABHD4 ABHD6 ABI3BP ABL2 ABRACL ABTB2 ACAD11 ACADVL ACAP1 ACAT1 ACBD7 ACE ACER2 ACER3 ACOD1 ACP3 ACP5 ACSL5 ACSS1 ACSS2 ACVR1C ACY1 ACYP1 ADA ADAM28 ADAM9 ADAMTS1 ADAMTS3 ADAMTS9 ADAMTSL1 ADCK5 ADCY2 ADCY9 ADGRA2 ADGRG6 ADGRL3 ADGRV1 ADI1 ADM AFF1 AGAP3 AGFG2 AGO1 AGO4 AGTR1 AGTR2 AGTRAP AHCYL2 AHI1 AHNAK AK1 AK4 AKAP12 AKAP13 AKR1B1 ALAD ALAS1 ALDH1A1 ALDH1L2 ALDOC ALG2 ALG5 ALOX5AP ALPK3 ALPL ALS2 AMDHD1 AMER1 AMHR2 AMIGO3 AMOT ANG ANGPT2 ANK3 ANKRD13B ANKRD22 ANKRD26 ANKRD31 ANKRD33B ANKRD44 ANLN ANTXR1 ANTXR2 ANXA11 ANXA2 ANXA4 ANXA5 ANXA8L1 AOAH AOX1 AP1G2 AP2S1 APH1A APH1B APLNR APOBR APOLD1 APOO APPBP2 APPL1 AQP1 AQP11 AQP7 AR ARAF ARAP1 ARFGEF2 ARFIP2 ARHGAP12 ARHGAP17 ARHGAP27 ARHGAP28 ARHGAP31 ARHGAP32 ARHGAP35 ARHGAP5 ARHGAP9 ARHGEF10L ARHGEF11 ARHGEF16 ARHGEF2 ARHGEF26 ARHGEF37 ARHGEF5 ARID5B ARL13A ARL13B ARL15 ARL4A ARL4C ARL6IP5 ARRB1 ARRDC2 ARSJ ARV1 AS3MT ASAH1 ASAP2 ASAP3 ASB11 ASB12 ASB14 ASCC2 ASNS ASRGL1 ATF6 ATMIN ATP11A ATP11B ATP12A ATP1B3 ATP2A3 ATP2B4 ATP2C1 ATP5MC1 ATP6V0A1 ATP6V0A2 ATP6V0A4 ATP6V0D2 ATP6V1G2 ATP7A ATP8A1 ATRAID ATXN10 AWAT2 B2M B3GALNT2 B3GALT5 B3GNT3 B3GNT6 B4GALNT2 B4GALNT3 B4GALT3 B4GALT5 B4GALT6 BAG2 BAK1 BAMBI BBOX1 BBX BCAM BCAR3 BCAS3 BCAT1 BCKDHA BCL2A1 BCL2L10 BCL2L14 BCL6 BCL9 BEST3 BET1 BEX5 BFAR BFSP1 BHLHE41 BICC1 BIN1 BIN3 BLOC1S6 BLTP3A BLTP3B BLVRA BMPR1B BNC2 BORCS5 BPGM BRF1 BRPF3 BSDC1 BTAF1 BTBD10 BTBD19 BTBD3 BTBD6 BTBD7 BTG3 C1GALT1 C1QA C1QB C1orf198 C5AR1 C8G CA5B CABP1 CABYR CACHD1 CACNA1S CACNB2 CACNB3 CADM1 CALCOCO1 CALD1 CALR3 CAMK1 CAMK2D CAMK2G CAMKK1 CAMKMT CAPN1 CAPN2 CAPN5 CAPN8 CAPRIN2 CARD14 CARMIL1 CASK CASKIN1 CASP2 CASP7 CASR CAST CASTOR2 CAV1 CAVIN2 CBLC CBS CBY1 CC2D1A CCAR2 CCBE1 CCDC120 CCDC134 CCDC14 CCDC158 CCDC68 CCDC80 CCDC85C CCDC88C CCL2 CCL28 CCL3 CCL4 CCL8 CCM2 CCN1 CCNA1 CCND1 CCNF CCNJ CCNO CCNT2 CCR5 CCSAP CCSER1 CD101 CD163 CD19 CD226 CD302 CD34 CD36 CD44 CD48 CD5 CD53 CD55 CD59 CD68 CD80 CD83 CD84 CD86 CDC14B CDC20B CDC42BPG CDC42EP3 CDCA7 CDH11 CDH3 CDH5 CDK14 CDK18 CDK6 CDKL5 CDKN1C CDON CDX2 CDYL2 CEACAM1 CEACAM19 CELF2 CELSR1 CEMIP CEP55 CEP85 CEP89 CERS6 CETN2 CFAP70 CFAP97 CFDP1 CFLAR CFP CFTR CGAS CGN CHAC1 CHAF1B CHCHD5 CHIC1 CHKB CHN1 CHPT1 CHRNA1 CHST11 CHST12 CIDEA CISD1 CITED1 CLASRP CLCN2 CLCN5 CLCN7 CLDN23 CLDN3 CLDN8 CLEC1A CLEC3B CLIC5 CLIP1 CLIP2 CLN3 CLTB CMAS CMIP CMTM4 CMTM8 CMTR2 CNNM3 CNPPD1 CNTFR CNTRL COA7 COG7 COL12A1 COL1A1 COL1A2 COL23A1 COL6A1 COLEC12 COLGALT2 COLQ COMP CORO2A CORO2B COX18 COXFA4L2 CPA4 CPA5 CPAMD8 CPED1 CPPED1 CPT1B CPXM1 CRADD CREB3L4 CREG1 CRELD2 CREM CRLF3 CRPPA CRTC3 CRYBG2 CRYBG3 CSAD CSDC2 CSF1 CSF1R CSGALNACT2 CSH2 CSNK1E CSPG5 CSRP1 CST3 CST6 CSTB CTDSP1 CTDSP2 CTDSPL CTIF CTNNAL1 CTNS CTPS1 CTPS2 CTSA CTSC CTSD CTSK CTSL CTSO CTSS CTSZ CUX1 CX3CR1 CXCL10 CXCL16 CXCL2 CXCL8 CXCL9 CYB5D2 CYB5R3 CYFIP2 CYP11A1 CYP17A1 CYP19A1 CYP26A1 CYP2R1 CYP2S1 CYP39A1 CYP4A22 CYP51A1 CYRIA CYRIB CYTH1 CYTH4 CYYR1 DAAM1 DAB2 DAG1 DAO DAPK1 DAPK2 DBI DBNDD1 DBT DCBLD2 DCP1A DCST1 DCTPP1 DDO DDX21 DECR2 DENND1A DENND2D DES DEXI DGKA DGKD DGKE DGKH DHDDS DHFR DHRS1 DHRS11 DHRS12 DHRS4 DHRS7 DHTKD1 DIP2C DIS3L2 DKK1 DKK2 DKK4 DLL4 DMGDH DNAI1 DNAJA4 DNAJB11 DNAJB9 DNAJC18 DNAJC3 DNAJC6 DNASE1 DNASE1L3 DNM1 DNMT3A DNMT3B DNPEP DOCK1 DOCK4 DOCK5 DOCK6 DOCK9 DOP1A DOP1B DPF3 DPY19L3 DQX1 DSCAML1 DSEL DSP DTNA DTX4 DUSP4 DYRK3 E2F5 E2F6 EAF2 EBAG9 EBF1 ECH1 EDARADD EDEM2 EEF1AKMT1 EEIG1 EFEMP1 EFHD1 EFNA5 EIF2AK2 EIF4E3 EIF4EBP1 EIF5A2 ELF3 ELFN1 ELK1 ELL2 ELMOD2 ELOB ELOVL1 ELOVL2 ELOVL7 EMB EMCN EMILIN2 EML1 EML4 EML5 EMP2 EMP3 EMX2 ENAH ENC1 ENOPH1 ENOSF1 ENPEP ENPP6 ENTPD1 ENTPD2 ENTPD4 ENTREP3 EPAS1 EPB41 EPB41L1 EPB41L3 EPB41L4A EPB41L5 EPHA1 EPHA7 EPHX2 EPM2AIP1 EPS15 EPS8 EPS8L1 EPS8L2 ERGIC1 ERI1 ERMP1 ERN1 ESF1 ESM1 ESR2 ESYT1 ETFBKMT ETFDH ETNK1 ETV3 EVI2A EVI2B EXO5 EXOC3 EXOC3L2 EXOC7 EXOG EXTL3 EYA3 EZR F12 F2R F2RL1 F2RL2 F3 F9 FA2H FAAH FABP5 FADS2 FADS3 FAF2 FAH FAM107B FAM114A1 FAM117A FAM135A FAM13A FAM167A FAM168A FAM169A FAM171B FAM20C FAM219A FAM221A FAM234B FAM3C FANCA FANCF FANCL FAP FAR2 FARP1 FASTKD5 FAU FBLIM1 FBLN5 FBLN7 FBN2 FBXL2 FBXO17 FBXO2 FBXO21 FBXO30 FBXO38 FBXO40 FBXO42 FBXO5 FBXW5 FCGRT FCHO2 FCHSD2 FCSK FDX1 FDXR FECH FER1L6 FES FEZ2 FGD4 FGD5 FGF1 FGF10 FGF23 FGR FHDC1 FHIP1A FICD FIGN FITM2 FKBP11 FKBP14 FKBP15 FLT1 FLVCR1 FLVCR2 FMNL1 FMO2 FMO3 FMR1 FNBP1 FNBP1L FNIP2 FOXI3 FOXN3 FOXO4 FOXP1 FOXRED1 FREM1 FRMD4B FRY FSCN1 FSD1L FTO FUCA2 FUT2 FUT8 FUZ FXN FXYD4 FYB1 FYN FZD4 FZD9 GAA GAB1 GABARAPL1 GABBR1 GADD45A GADD45B GALK1 GALM GALNT10 GALNT3 GALNT4 GALNT6 GALNT7 GAMT GAPVD1 GARIN1A GARIN1B GAS2 GAS6 GATM GBA1 GBE1 GBGT1 GCC2 GCDH GCGR GCLC GCM1 GCNT1 GCNT3 GCNT4 GDAP2 GDE1 GDF11 GDPD1 GDPD2 GFOD2 GFPT2 GFUS GGACT GGH GGNBP2 GGTA1 GJA5 GJB2 GJB3 GJB4 GJB5 GJB6 GK GLA GLB1 GLDN GLIPR1 GLIPR2 GLP2R GLT8D1 GM2A GMEB1 GMIP GMPPB GNA14 GNA15 GNAI1 GNAT1 GNB4 GNB5 GNE GNG10 GNG11 GNPDA1 GNPTAB GNS GOLGA4 GOLGA5 GOLIM4 GOLM2 GPC1 GPC3 GPCPD1 GPLD1 GPR137B GPR153 GPR156 GPR27 GPR34 GPR39 GPR52 GPR68 GPRC5B GPRC5C GPS2 GPT2 GPX8 GRAMD1B GRAMD1C GRAMD2B GREB1 GREB1L GRHL2 GRHL3 GRK5 GRK6 GRN GRPEL2 GSE1 GSN GSR GSTA4 GSTK1 GSTM3 GSTT1 GSTT4 GTF2A1L GTF2H3 GTF2I GTF2IRD2 GTF3C2 GTPBP2 GUF1 GULP1 GYG2 GYPC GYS1 GZF1 GZMK H2BC15 H2BC18 H6PD HAAO HACD1 HACD4 HACL1 HAO2 HAPLN1 HAS2 HAUS4 HCAR1 HCAR3 HCK HDAC8 HEBP1 HECW2 HES1 HEXIM2 HEYL HGF HHAT HHIP HILPDA HIP1 HIPK2 HK1 HK2 HMCN1 HMGXB3 HMGXB4 HNRNPH2 HNRNPLL HOMER1 HOXB8 HPD HPRT1 HPS3 HPSE HRK HS1BP3 HS3ST3B1 HSD3B1 HSDL1 HSPA4L HSPB6 HSPBAP1 HSPG2 HTRA4 HUNK HYCC2 HYOU1 IBSP ICAM1 ID1 IDH1 IDH2 IDUA IER3IP1 IER5L IFFO2 IFI27L2 IFI30 IFI6 IFNAR2 IFT22 IGF1 IGF2BP1 IGFBP3 IGFL1 IGFLR1 IGSF6 IGSF8 IGSF9B IKZF2 IL10 IL10RB IL17B IL17D IL17RB IL17RD IL17RE IL18 IL18BP IL1A IL1B IL1R1 IL20RA IL34 IL6 IL6R IMP4 INF2 INPP1 INPP4A INPP4B INPP5A INPP5B INPP5K INPPL1 INSR INTS9 INTU IQCB1 IQGAP3 IRF6 IRF7 IRF9 IRS1 ISCA2 ISOC1 ISYNA1 ITGA1 ITGA11 ITGA2 ITGA6 ITGAX ITGB1BP1 ITGB4 ITGB5 ITIH2 ITIH4 ITPKB ITPR1 ITPRIPL1 ITSN1 IVNS1ABP JADE3 JAG1 JAK2 JAM2 JARID2 JMJD7 KANK1 KANK2 KANSL3 KAT2A KBTBD6 KBTBD7 KCNE2 KCNE3 KCNG3 KCNJ12 KCNK1 KCNK5 KCNN3 KCTD1 KCTD12 KCTD15 KCTD18 KCTD5 KDM4C KDM7A KDR KHDRBS3 KHK KIAA0930 KIF13A KIF16B KIF23 KIF5C KIT KITLG KLF16 KLHDC3 KLHL2 KLHL22 KLHL28 KLHL32 KLHL7 KLK6 KMT5A KREMEN1 KRR1 KRT18 KRT19 KRTAP17-1 KSR1 KSR2 KTI12 KYAT3 L3MBTL3 LAD1 LAMA2 LAMA3 LAMB1 LAMP1 LANCL3 LAP3 LARGE2 LCMT2 LCP2 LDB1 LDB2 LDLRAP1 LDOC1 LEF1 LETM2 LGALS3BP LGALS4 LGALS8 LGALS9 LGMN LIFR LIG3 LIMD2 LIMK1 LIMK2 LIPA LIPH LIPK LLGL1 LMBRD1 LMO7 LNP1 LNPEP LOX LOXL3 LPAR2 LPAR3 LPAR6 LPCAT1 LPGAT1 LPL LRATD1 LRCH3 LRP12 LRP2 LRP4 LRP8 LRRC1 LRRC58 LRRC70 LRRC8B LRRK1 LSAMP LSS LTBP1 LY6E LY96 LYN LYPD3 LYPD6 LYPLAL1 LYRM7 LYSMD3 LYVE1 MACC1 MAF MAGED1 MALL MAML2 MAN1A2 MAP1S MAP3K12 MAP3K20 MAP3K9 MAP4K3 MAPK13 MAPK7 MAPK8IP2 MAPKBP1 MAPRE2 MARK4 MARS2 MAVS MAZ MB21D2 MBNL2 MBNL3 MBOAT1 MBOAT2 MCAM MCCD1 MCEE MCF2L MCF2L2 MCM2 MCMBP MCOLN1 MCPH1 MCUR1 MDM2 ME1 ME2 MED12 MED22 MED25 MED8 MEGF8 MEOX2 MERTK METRNL METTL23 METTL27 MFAP4 MFHAS1 MGAT3 MGAT4A MGLL MGST3 MIA2 MICAL1 MICAL2 MICAL3 MICALL1 MICOS10 MID1IP1 MIF MILR1 MIPEP MIPOL1 MITF MKX MLH1 MLXIPL MMP12 MMP13 MMRN2 MNAT1 MNMIP1 MNX1 MOB3B MOGAT1 MOGS MON2 MORC3 MORC4 MOSPD1 MOV10 MPEG1 MPL MPP1 MPPED2 MPRIP MPZL2 MR1 MRGPRX2 MRI1 MROH1 MSH6 MSI2 MSR1 MSTO1 MSX1 MSX2 MTA1 MTARC2 MTHFD1 MTHFD1L MTHFD2 MTHFR MTR MTUS1 MUC19 MVP MXRA8 MYBBP1A MYBL1 MYCBP2 MYH14 MYL9 MYLK3 MYO18A MYO1B MYO1C MYO1D MYO6 MYOF NAB1 NABP1 NAGA NAGK NAP1L5 NAPA NAPB NAPEPLD NARF NARS2 NAT9 NBEAL1 NCAM1 NCKAP1L NCOR2 NCR3 NCR3LG1 NCS1 NDE1 NDFIP2 NDRG1 NDRG3 NDST2 NDUFAF4 NDUFB1 NDUFB3 NECTIN1 NECTIN4 NEDD4L NEMP1 NENF NEXMIF NFAM1 NFAT5 NFATC2 NFATC3 NFE2L3 NFKBIL1 NINJ1 NIP7 NIPA1 NIPAL1 NIPAL2 NIPAL3 NIT1 NIT2 NKG7 NKIRAS2 NKX3-1 NLGN2 NLGN3 NLN NLRC5 NLRP3 NLRX1 NME4 NMI NNAT NOC4L NOL4 NOS2 NOTCH2 NOX1 NPC2 NPDC1 NPL NPPC NPR1 NR2C1 NR3C2 NR4A2 NRAP NRBP2 NRN1 NRP2 NSDHL NSMCE4A NSMF NSUN3 NT5C NT5C3A NT5DC3 NTAN1 NTN3 NTN4 NTNG1 NUAK1 NUCB2 NUDT18 NUDT4 NUDT6 NUDT8 NUPR1 NWD2 NXN NXPE2 NXPE4 NXPH4 ODAD4 OFD1 OGFRL1 OGN OLR1 OOSP1 OPTN OR6Q1 ORMDL3 OSBP2 OSBPL10 OSBPL11 OSBPL2 OSBPL7 OSBPL8 OSGIN1 OSR2 OSTF1 OTUD3 OTUD7B OVOL2 OXR1 P2RX4 P2RY12 P2RY13 PACC1 PACSIN2 PADI2 PAF1 PAG1 PAGE4 PAK3 PAK4 PAK6 PALB2 PALLD PALM3 PALMD PAN3 PAPLN PAPPA2 PAQR3 PARD3B PARD6G PARP8 PAX7 PBXIP1 PC PCBD1 PCCA PCDH12 PCDH17 PCDH7 PCDHGA8 PCDHGB3 PCDHGB4 PCGF5 PCMTD1 PCNX1 PCSK7 PCYT1B PDCD1 PDCD4 PDE1B PDE6C PDE7A PDE8A PDE9A PDGFD PDGFRA PDK1 PDLIM2 PDP1 PDPN PDPR PDRG1 PDXK PDZK1 PEA15 PECAM1 PECR PEG10 PEG3 PEPD PEX10 PEX11A PEX7 PGAP1 PGAP2 PGAP6 PGK1 PGM2L1 PGPEP1 PGS1 PHETA1 PHF1 PHF19 PHGR1 PHKA2 PHLDA2 PHLDB3 PHLPP2 PHOSPHO1 PHTF2 PHYHD1 PHYKPL PI3 PI4KA PIAS3 PIBF1 PIEZO1 PIGA PIGV PIK3AP1 PIK3C2G PIK3R2 PITPNB PITPNM1 PITPNM2 PKD2L1 PKDCC PKIA PKIG PLA2G12B PLA2G15 PLA2G4B PLA2G7 PLA2R1 PLAC1 PLAC8 PLAGL1 PLAUR PLBD1 PLCB4 PLCD1 PLCD4 PLCE1 PLCH1 PLCH2 PLCL2 PLD1 PLD3 PLEK PLEKHA2 PLEKHA5 PLEKHA6 PLEKHA7 PLEKHD1 PLEKHG2 PLEKHG4 PLEKHG6 PLEKHH1 PLEKHN1 PLOD2 PLPP2 PLPP3 PLPP5 PLS1 PLS3 PLTP PLVAP PLXDC2 PLXNA1 PLXNC1 PM20D2 PMM1 PMP22 PNPLA2 PNPLA3 PNPLA6 POC1B PODXL POF1B POFUT2 POFUT3 POGLUT3 POLM POLR1A POLR2I POLR3A POLR3C POMT1 PON1 PON2 POSTN PPA1 PPARA PPARG PPARGC1A PPAT PPDPF PPFIA3 PPFIBP1 PPFIBP2 PPIF PPIL1 PPIL2 PPL PPM1K PPM1L PPM1N PPP1R12C PPP1R13B PPP1R16B PPP1R36 PPP1R3F PPP2R2B PPP2R3A PPP3CC PPRC1 PRC1 PRDM15 PRDM2 PRDM6 PREB PRELID2 PREP PREX1 PREX2 PRG3 PRIM1 PRKAB1 PRKAB2 PRKCA PRKCB PRKCE PRKCG PRKD3 PRKG2 PRKN PRKX PRL PRMT2 PRODH PROM1 PROS1 PRPF3 PRPF39 PRPF40B PRPS2 PRPSAP1 PRPSAP2 PRR15L PRR5 PRR7 PRSS12 PRSS58 PRSS8 PRXL2A PRXL2C PSIP1 PSKH1 PSMG4 PSTPIP1 PTCH1 PTDSS1 PTGDS PTGER3 PTGER4 PTGES PTGES2 PTGFR PTGFRN PTGR1 PTGR2 PTGS2 PTK2 PTK2B PTN PTPN3 PTPN4 PTPN9 PTPRB PTPRC PTPRF PTPRJ PTTG1IP PTX3 PURG PUS1 PWWP2A PYCR2 PYGL PYGO2 QPCT QPRT QSOX1 QTMAN QTRT1 RAB11FIP2 RAB15 RAB21 RAB23 RAB30 RAB33A RAB4A RAB7B RABGAP1L RAC3 RAD18 RALB RALGAPA1 RALGAPA2 RAMP2 RANGRF RAPGEF5 RAPGEF6 RARG RARRES1 RASA2 RASA3 RASEF RASGEF1A RASGEF1B RASGRP1 RASGRP3 RASSF1 RB1 RBAK RBBP9 RBM5 RBMS1 RBMS2 RBP1 RBP4 RCAN2 RCAN3 RCC1 RCN1 RCN2 RCOR2 RDH10 REEP4 RELN RENBP REPIN1 RERGL RETREG1 RETREG2 RETSAT RFK RFX4 RFX5 RFX7 RGS1 RGS16 RGS20 RGS3 RGS5 RGS7 RHBDF2 RHOBTB1 RHOBTB3 RHOC RHOG RHOJ RHOT1 RIC8B RIMKLB RIN3 RIPK3 RIPK4 RIPOR3 RMDN3 RMI2 RMND5A RMND5B RNASE1 RNASE4 RNASE6 RNASET2 RND3 RNF122 RNF125 RNF150 RNF169 RNF183 RNF185 RNF215 RNF24 RNF43 RNF44 RNF6 RNF7 RNPC3 ROBO1 ROBO4 ROGDI RP2 RP9 RPGRIP1 RPGRIP1L RPL26L1 RPL30 RPRD1A RPS28 RPS6KA6 RRM1 RRS1 RSPO1 RTKN2 RTN2 RTTN RUBCN RUNX1 S100A10 S100A11 S100A14 S100A16 S100A2 S100A7 S100Z S1PR1 SAAL1 SACK1B SACK1F SACK1H SACM1L SALL4 SAMD12 SAMHD1 SAMSN1 SAP30L SAR1B SARAF SATB1 SATB2 SCARB1 SCCPDH SCFD1 SCHIP1 SCML4 SCNN1A SCNN1G SCPEP1 SCRN1 SCYL1 SDC4 SDCBP2 SDHB SEC13 SEC24D SEC61A2 SEC63 SECTM1 SELENBP1 SELENOK SELENOP SELENOW SELL SEMA3F SEMA4F SEMA4G SEMA7A SENP8 SERF1A SERGEF SERINC5 SERPINA3 SERPINA5 SERPINB5 SERPINB6 SERPINB9 SERPINC1 SERPING1 SESN2 SESN3 SETD6 SFN SFRP2 SFT2D2 SFXN1 SFXN2 SFXN4 SGCE SGK3 SGMS1 SGO2 SGPP1 SH2D3C SH3BP2 SH3D19 SH3RF2 SHANK2 SHB SHCBP1 SHISA5 SHMT1 SHOX2 SHROOM1 SHROOM4 SIAH1 SIDT2 SIMC1 SIN3B SIPA1L1 SIPA1L2 SIPA1L3 SIRPA SIRT2 SIRT5 SIX1 SIX4 SKP2 SLA2 SLAMF7 SLC10A1 SLC10A5 SLC13A3 SLC13A4 SLC15A1 SLC15A2 SLC15A4 SLC16A11 SLC16A13 SLC16A14 SLC16A2 SLC16A7 SLC17A5 SLC17A7 SLC17A9 SLC18B1 SLC19A3 SLC1A3 SLC1A4 SLC1A5 SLC20A2 SLC22A14 SLC22A2 SLC23A1 SLC25A1 SLC25A15 SLC25A16 SLC25A19 SLC25A22 SLC25A28 SLC25A29 SLC25A35 SLC25A40 SLC25A42 SLC26A2 SLC27A1 SLC27A6 SLC29A1 SLC29A2 SLC29A3 SLC2A1 SLC2A12 SLC2A13 SLC2A3 SLC2A5 SLC30A4 SLC30A9 SLC31A2 SLC33A1 SLC34A3 SLC35A1 SLC35B1 SLC35B4 SLC35D1 SLC35E3 SLC35E4 SLC35F5 SLC35G1 SLC36A2 SLC36A4 SLC37A1 SLC37A2 SLC37A3 SLC38A1 SLC38A10 SLC38A7 SLC39A10 SLC39A2 SLC39A4 SLC39A8 SLC3A1 SLC40A1 SLC43A2 SLC44A2 SLC44A4 SLC45A4 SLC46A2 SLC46A3 SLC4A3 SLC4A5 SLC4A7 SLC52A3 SLC5A5 SLC5A6 SLC67A2 SLC6A11 SLC6A4 SLC6A6 SLC6A9 SLC7A6 SLC7A6OS SLC7A7 SLC8A1 SLC8B1 SLC9A2 SLC9A7 SLCO1C1 SLCO2A1 SLCO4A1 SLCO4C1 SLIT2 SLIT3 SLMAP SLX4 SMAD1 SMAD4 SMAD6 SMAP2 SMARCA1 SMARCAD1 SMARCD2 SMC5 SMG7 SMOC1 SMOC2 SMOX SMPDL3A SMURF1 SNAI2 SNAP29 SNAPC3 SNED1 SNRPA1 SNTB2 SNUPN SNX11 SNX22 SNX24 SNX29 SNX6 SNX7 SOAT1 SOCS6 SORD SOSTDC1 SOWAHC SOX14 SOX5 SPAG1 SPAG17 SPAG5 SPATA13 SPATA21 SPATA6L SPATS2 SPDYC SPECC1L SPG21 SPI1 SPIRE1 SPNS1 SPOCK2 SPOP SPP1 SPRED1 SPSB1 SPTAN1 SRA1 SREBF1 SRM SRP9 SRPK2 SRPX SSBP4 SSH3 SST ST3GAL1 ST3GAL4 ST3GAL6 ST6GALNAC2 ST8SIA5 STAM STAP2 STAR STARD10 STARD13 STARD4 STARD5 STARD7 STARD8 STC1 STEAP4 STIM2 STIMATE STK3 STK38L STK4 STON1 STS STX12 STX17 STX1A STX3 STX7 STXBP1 STXBP3 STXBP4 STXBP6 STYK1 SULT1B1 SULT1C4 SULT4A1 SUOX SUSD1 SUSD4 SV2B SVBP SVOPL SWAP70 SYAP1 SYNGR1 SYNJ2 SYT9 TACC1 TACC2 TACSTD2 TADA2A TAF4B TAGAP TANC1 TANK TARBP1 TAT TBC1D10C TBC1D16 TBC1D19 TBC1D2 TBC1D22A TBC1D24 TBC1D2B TBC1D30 TBC1D31 TBC1D4 TBL1X TBX20 TCEAL8 TCF19 TCF7L1 TCF7L2 TCN2 TDRD7 TEAD1 TEAD4 TEC TEK TENT5A TENT5B TERF2 TES TESK2 TET1 TEX10 TEX9 TFB1M TFCP2L1 TFEC TFPI TGFB1 TGFBI TGFBR1 TGFBR3 TGM1 THAP5 THBD THBS1 THBS4 THEM4 THOP1 THSD4 THY1 THYN1 TIAM1 TIE1 TIGD2 TIMD4 TIMM13 TIMP1 TIMP2 TIMP4 TINF2 TJP2 TKFC TKT TLCD1 TLCD3A TLCD4 TLE3 TLL2 TLN2 TLR2 TLR3 TLR5 TLR6 TLR8 TMC6 TMC7 TMC8 TMEM106C TMEM116 TMEM120A TMEM125 TMEM135 TMEM144 TMEM175 TMEM181 TMEM184A TMEM184B TMEM185B TMEM214 TMEM33 TMEM39A TMEM42 TMEM45A TMEM45B TMEM50B TMEM54 TMEM63A TMEM63B TMEM65 TMEM67 TMEM72 TMEM86A TMEM92 TMEM94 TMPPE TMPRSS2 TMPRSS7 TMT1B TNF TNFAIP3 TNFAIP6 TNFAIP8 TNFRSF10D TNFRSF19 TNFRSF1A TNFRSF1B TNFSF10 TNIK TNNT2 TNRC18 TNS1 TNS3 TNXB TOMM34 TOR2A TP53I3 TP53INP1 TPCN1 TRAF3 TRAF5 TRAK2 TRANK1 TRAPPC6B TRIB3 TRIM21 TRIM3 TRIM36 TRIM37 TRIM62 TRIM66 TRIM71 TRIP10 TRIP6 TRPC4AP TRPM4 TRPM6 TRPV2 TRPV6 TRRAP TSC1 TSNARE1 TSPAN1 TSPAN14 TSPAN15 TSPAN17 TSPAN18 TSPAN31 TSPAN33 TSPAN7 TSPEAR TSPYL2 TTC13 TTC21B TTC38 TTC39B TTC39C TTC7A TTC7B TTLL1 TTLL12 TTLL7 TTPA TUBB2B TUBB4A TUBB6 TUBG2 TUBGCP5 TUT4 TVP23A TXNDC12 TXNDC17 TXNIP TYK2 TYRO3 TYROBP U2AF1L4 UBE2D4 UBE2O UBE3D UBR2 UBTD2 UBXN4 UBXN8 UCK1 UCKL1 UCP2 UGCG UHRF2 UMPS UNC13B UNC13D UNC45A UNC80 UNC93B1 UNG UQCR11 UQCRFS1 USO1 USP27X USP28 USP30 USP31 USP32 USP33 USP35 USP38 USP46 USP48 USP9X UTP4 UVRAG UXS1 VASP VAV2 VAV3 VCAM1 VCAN VDR VEGFC VEPH1 VGLL1 VGLL3 VIPR1 VLDLR VNN1 VOPP1 VPS13D VPS26C VPS53 VSIG10 VSIG4 VSTM5 WASF3 WDR17 WDR3 WDR54 WDR59 WDR7 WDR75 WDR81 WDR87 WDR88 WHR1 WHRN WIPF2 WLS WNT10B WNT16 WNT2 WNT2B WNT7A WSB1 WWC2 WWTR1 XIAP XKRX XPNPEP2 XYLT1 YAF2 YES1 YPEL2 YPEL3 ZAR1 ZBED5 ZBTB21 ZBTB24 ZBTB34 ZBTB4 ZBTB43 ZBTB8A ZC3H13 ZC3HAV1 ZDHHC1 ZDHHC13 ZDHHC20 ZFAND2A ZFP3 ZFP30 ZFP36L1 ZFP57 ZFP90 ZFYVE27 ZMAT1 ZMAT3 ZMIZ2 ZMYM3 ZMYM6 ZMYND12 ZMYND15 ZNF10 ZNF12 ZNF219 ZNF22 ZNF24 ZNF268 ZNF280A ZNF287 ZNF331 ZNF33B ZNF350 ZNF394 ZNF415 ZNF432 ZNF445 ZNF451 ZNF471 ZNF473 ZNF512B ZNF518B ZNF555 ZNF560 ZNF566 ZNF575 ZNF583 ZNF585A ZNF607 ZNF608 ZNF623 ZNF627 ZNF652 ZNF655 ZNF674 ZNF689 ZNF697 ZNF711 ZNF75A ZNF770 ZNF783 ZSWIM1 ZSWIM4 ZXDC ZYX ZZEF1
